Paper: PMC4496176 (part 4 of 4)
Gene lists read by software from the paper's tables and supplementary files (Rummagene). Names were converted to human gene symbols, whatever the organism studied; row order is not kept.

Column: oncotarget-06-8687-s002.xls-prostate_down-regulated-Unnamed_31
Caption: and 2145 genes were dysregulated in breast and prostate tumor stromal, respectively (shown in **Supplementary File 2**)
Genes (42): CREB3L3, DYNC1I1, AQP3, DCTN5, AQP2, RAB5C, DCTN1, CREB3, DYNC1LI2, DYNC1LI1, PRKACB, AVP, RAB5B, CREB1, DCTN2, CREB3L4, DYNC1H1, CREB3L1, ADCY3, PRKACG, DYNLL1, RAB11A, DYNLL2, RAB5A, NSF, VAMP2, CREB3L2, ADCY6, PRKACA, AQP4, RAB11B, DYNC2H1, DCTN6, AVPR2, DCTN4, CREB5, DYNC2LI1, GNAS, ARHGDIB, ADCY9, ARHGDIA, PRKX

Column: oncotarget-06-8687-s002.xls-prostate_down-regulated-Unnamed_33
Caption: and 2145 genes were dysregulated in breast and prostate tumor stromal, respectively (shown in **Supplementary File 2**)
Genes (75): COL5A3, ACE2, CTRL, KCNQ1, SLC16A10, SLC3A2, SLC1A5, COL9A1, COL4A6, XPNPEP2, ATP1A3, SLC3A1, ATP1B2, ATP1A4, CPA1, COL6A1, CPB1, SLC7A9, COL11A1, PRSS3, PRSS1, COL4A5, KCNK5, COL11A2, COL4A4, CPA3, CELA3A, SLC36A1, COL18A1, SLC7A8, COL15A1, COL9A3, COL5A1, CELA2B, SLC9A3, KCNJ13, COL9A2, SLC8A3, SLC1A1, COL4A2, KCNE3, PGA3, COL6A2, KCNN4, COL1A2, COL4A1, CELA3B, CPA2, SLC6A19, ATP1B4, ATP1B1, SLC15A1, DPP4, MEP1B, CPB2, ATP1A1, PRSS2, SLC38A2, COL12A1, COL17A1, ELN, FXYD2, ATP1A2, MME, COL14A1, MEP1A, SLC8A2, COL6A6, SLC8A1, SLC7A7, COL3A1, COL2A1, COL1A1, COL5A2, COL6A3

Column: oncotarget-06-8687-s002.xls-prostate_down-regulated-Unnamed_35
Caption: and 2145 genes were dysregulated in breast and prostate tumor stromal, respectively (shown in **Supplementary File 2**)
Genes (67): ARHGAP10, DNM1L, WASF1, ARPC1B, CRKL, WASF2, MET, SHC3, RHOA, CD2AP, PIK3CB, ARPC5, ELMO1, GAB1, ACTG1, CTNNA1, SHC1, CBLB, CTNNA3, WASL, PIK3R2, DNM1, CRK, CDC42, CTNNB1, ACTB, ARPC5L, DNM3, SRC, ARPC3, MAD2L2, HCLS1, ARPC2, PIK3R3, CLTA, CTNNA2, ARHGEF26, ARPC1A, ILK, WAS, CBL, RHOG, ITGB1, CLTCL1, BCAR1, FN1, CDH1, CAV3, PIK3CD, RAC1, CAV2, CLTC, CLTB, DOCK1, PIK3R1, PTK2, ARPC4, CTTN, VCL, PXN, PIK3CA, ITGA5, CBLC, DNM2, PIK3R5, CAV1, SHC4

Column: oncotarget-06-8687-s001.xls-Breast_DEGA-Unnamed_1
Caption: and normal stroma were identified for breast cancer and prostate cancer, respectively (shown in **Supplementary File 1**)
Genes (146): MIF, SMCO4, FGD6, KIAA1217, TMEM52B, CAPZB, LRRC15, GALNT10, GLRX, AKTIP, LPAR5, CHST11, SLC16A10, CILP2, NRG1, NRBP1, CLTB, SH3BGRL, DOK5, SLC1A4, TAF10, CRIPT, CYBB, PARVA, R3HCC1, VDR, CTDSPL, FZD1, MYO1D, ZNF668, CALM3, GAPDH, TMEM132A, PLEK2, TIMP3, RAB31, KIF26B, COL10A1, ACTN1, ADAMTS14, LEF1, GLIPR2, STAT1, ALDOA, ACOT7, LAMP2, GPC1, C1QTNF6, ENC1, CEMIP, F2RL1, CADM1, EPSTI1, EDIL3, LEPROTL1, SYNDIG1, PPAT, ARSI, PLPP4, MMP11, LOXL1, COMP, FBXO32, PHPT1, PLA2G15, PPP1R13L, CARD11, FICD, ATP6V0B, MYCBP, AP2S1, CLEC7A, CCDC167, SPATS2L, SSR3, MICAL2, NUDT21, FN1, ZNRD2, MNDA, MRPS18C, TMEM160, RUNX2, CDH11, PFN1, COL11A1, KIAA1549L, SP6, GPX7, P4HA3, S100A11, SPOCD1, RUNX1, SDC1, DACT3, PCDH7, INHBA, BOK, GXYLT2, CDC42EP3, TMEM268, INF2, UNC5B, GRN, FCGR1A, TBC1D2, PKM, GAL3ST4, RNF181, CERCAM, CXCL10, CDKN2B, JPT1, NDUFA11, FIBP, PPP1R3E, ARSA, FCGBP, DPP3, SUGCT, MFAP2, YIF1A, LRFN3, HM13, YIF1B, COQ4, GJB2, SULF1, LY86, EMC10, TYMP, VOPP1, BACC1, TRAFD1, CDKN2A, TPM1, TICAM2, MACROH2A2, AKIP1, TIAM2, BAX, RABAC1, SMPD1, NLRP2, COPZ1, PPIF

Column: oncotarget-06-8687-s001.xls-Breast_DEGA-Unnamed_3
Caption: and normal stroma were identified for breast cancer and prostate cancer, respectively (shown in **Supplementary File 1**)
Genes (287): NFIA, ROBO4, EMCN, ADCY4, KLF2, PKN2, PKD1L2, EGFR, IL17RD, DUSP6, SMAD1, CLDN5, AIF1L, SCARA5, TRPM6, JAK1, GPM6A, RERGL, IGSF10, CCL14, TMEM245, TACC1, HOXD4, CELF2, DACH1, MRC1, AMY1A, ACCS, DST, PGAP1, ABCA8, CTSC, CD93, SLC25A25, LEPR, CAND1, CD36, CDON, YBX3, PSMD6, SOCS2, DCLK1, ABLIM1, MYC, SUN1, TSPAN7, FUBP1, PRRT2, C17orf58, ENTREP1, PDE9A, NRN1, SH3BP5, MTUS1, CAVIN2, CCDC178, SCN3A, CYTL1, CFAP69, IPO11, EMP1, SOX7, FABP4, SLC7A2, SOCS3, ANKS1A, ABCA9, ANK2, UBE2I, AKR1C2, TTC14, TFF3, STOX2, BCO2, TPPP3, ECSCR, SIK2, S1PR1, LIFR, PNISR, SASH1, LRFN5, SEMA6A, LDB2, FMO2, MYCT1, AKAP12, EDN1, HLF, ELOVL7, TNXB, ABCA6, SPRY1, PER1, MAGI1, PCDH9, FLT4, SFPQ, CNKSR3, JAM2, PALMD, RBM25, EBF1, RUNDC3B, ARHGAP29, ENOSF1, GNAS, LONRF2, MGLL, DENND2A, CCM2L, C6orf141, PLAGL1, COLGALT2, CNTNAP3B, AQP1, TMEM273, ACACB, MET, GPIHBP1, SVEP1, KLHL14, RBBP6, ADAMTS9, SHE, ENPP3, NR2F2, SOX17, CNTNAP3, PEAR1, CD34, CLEC1A, EPC2, C16orf89, KCNB1, FOSB, EDNRB, PLP1, F8, GRIA3, TFPI, PDE1A, POU6F1, RASD1, BCHE, NAALAD2, LRCH3, EFNA5, LAMA3, FBXO31, ACKR1, TEK, ITGA9, RALGAPA2, SEMA3G, ITIH5, ADAMTS1, RUFY2, RUNX1T1, CREB5, ABLIM3, SYNE3, LIMA1, A2M, VEGFD, ZFP36, WWP1, CLIC2, NPR1, TRIO, NKTR, GPR146, ITGA7, KLF4, TRIM9, LTBP4, ARHGEF15, CYP27C1, NR4A1, OSR1, NDRG2, AHCTF1, DIPK2B, SPTBN1, TAL1, SYNM, RUFY3, MMRN2, BMP2, CDKN1C, RAPH1, LONP2, GRB10, JUN, EXOC6, BEND7, PLPPR4, C1orf115, ADH1B, KLHL23, LYVE1, NOVA1, EBF3, MYLIP, ZBTB16, FAM162B, GPC3, TMT1A, ETS2, ARAP3, COL6A6, USP34, CD300LG, MBNL2, FAM13C, REV1, CHRDL1, EIF1, TMEM260, KANK3, ANKRD36B, THBD, TMOD1, TGFBR3, KCNT2, AHI1, USP32, ANKRD20A1, GFOD1, ADAM33, RIMKLB, RHOJ, CARD10, HDAC4, OLFM1, CAV1, ADGRF5, GRK5, LRRN4CL, THSD7A, PKP4, PPL, MEOX2, ADGRD1, CD209, REV3L, EGR1, DOCK9, GSN, SNRK, LHX6, MANSC1, AGAP4, KLF11, TSHZ2, ARHGAP6, PGM5, ADD3, AOC3, CLEC3B, PLCB4, LRRFIP1, DLC1, PTGFR, ADAMTS3, ANKRD29, TMEM132C, NFIB, ENPP2, SRPX, MATN2, PIAS1, TACC2, KLKB1, PDK4, RELN, ITGA6, AKR1C1, STEAP4, SLC27A3, IL33, HOXD8, TTC28, PECAM1, TMTC1, GNG11, CCNL1

Column: oncotarget-06-8687-s001.xls-Prostate_DEGA-Unnamed_1
Caption: and normal stroma were identified for breast cancer and prostate cancer, respectively (shown in **Supplementary File 1**)
Genes (96): KLK2, DUSP6, SAMHD1, ZNF521, TCF4, HAUS2, GRIA1, SLC38A11, SLC22A3, ZNF611, NDUFS8, ATF7IP, TBC1D4, CLDN3, MGAT4A, EHF, MAL2, TSPAN1, LIMA1, HOXC6, POSTN, C1orf116, IER5L, GREM2, GREB1, HPN, ZG16B, DBI, ANAPC16, HOXB3, RIOK3, SPATS2L, ASPN, PRAC1, TM4SF1, UACA, NR2F2, HOXA9, POLR1B, MAP2K7, KLK3, PRAC2, ZC3H7B, SH3BP5, ALMS1, MLPH, PCDH17, DDX59, DLGAP4, PCLAF, THBS2, RBM47, BMPR1B, CTHRC1, MZT2B, TMEM204, FJX1, NUAK1, PDE1A, ATP8B1, RSPO3, MEIOC, ERG, AP2A1, H1-2, GTSE1, NKX3-1, SATB1, FXYD3, PPP6R2, VAMP8, TARP, TSTD1, PRR11, PLA1A, GOLM1, PDLIM5, TRPM8, CMBL, CLIC5, SMCO4, OR51E2, HOXB13, SPON2, PKP2, MECOM, THUMPD3, QNG1, AGR2, RUNX1, NNMT, CCDC152, SFRP1, FOLH1, PDE4C, ESR1

Column: oncotarget-06-8687-s001.xls-Prostate_DEGA-Unnamed_3
Caption: and normal stroma were identified for breast cancer and prostate cancer, respectively (shown in **Supplementary File 1**)
Genes (119): CEP97, TUSC3, CYP11A1, HOXD11, CADPS, ANKRD45, UNC5C, DPT, CFD, SSX2IP, RAB40A, KCNK3, ZC4H2, PTGFR, RSPH9, SLC47A1, CKM, FABP7, FOXQ1, SHANK2, ANKDD1A, PPP1R3E, MSX2, STXBP5L, WDR17, ARHGAP28, ABTB2, CLXN, MBD5, TOR1AIP1, ANGPTL2, SLC39A11, SMOC1, ME1, PTGDS, TJP2, GARNL3, COLGALT2, PENK, BMP5, C16orf89, NELL2, UQCC2, VSTM4, PRKCB, OCA2, CLGN, SBSPON, AIFM2, KCTD14, RYR2, DLD, HSD11B1, NDNF, GPM6A, SGCD, ALPK3, THSD7A, SEMA3E, CCDC181, ZNF536, TSLP, FBXO8, PPL, EMP2, RBP1, HOXD13, PHACTR2, RAB9B, APBA2, CPPED1, TMEM231, GSE1, ADSS1, BTG2, PGF, PSMG1, PLAC9, FBXO2, RBP4, FBXO16, PTGS1, HAPLN1, BRD3OS, AHCYL2, FXYD6, L3MBTL4, DKK1, ST8SIA1, CHN1, IL17D, STAC, BCO2, ADCYAP1R1, CES1, ADGRD1, NTRK3, PDE1C, FADS1, SPECC1, CNTN3, MCF2, ZNF804A, SPON1, PABIR1, HMGCLL1, LIMCH1, CCDC85A, TMEM108, TGFB3, PEX14, SMAD6, RGS22, ENTPD3, MYLK, INTS2, TMEM200C, PPARG, GSTM3

Column: oncotarget-06-8687-s003.xls-breast_up-regulated-00982_Drug_metabolism_cytochrome_P450_21
Caption: (TFs) were further identified in breast tumor and prostate tumor stromal, respectively (shown in **Supplementary File 3**)
Genes (13): DDIT3, SMAD4, PAX2, SP3, ESRRA, CEBPZ, SREBF1, YY1, HIF1A, ZNF628, PEBP1, FOXD3, PAX8

Column: oncotarget-06-8687-s003.xls-breast_up-regulated-02010_ABC_transporters_17
Caption: (TFs) were further identified in breast tumor and prostate tumor stromal, respectively (shown in **Supplementary File 3**)
Genes (11): LEF1, STAT3, IL6, GATA1, RFX1, FOXI1, MEF2A, MYOD1, NF1, ZBTB16, KLF12

Column: oncotarget-06-8687-s003.xls-breast_up-regulated-04360_Axon_guidance_38
Caption: (TFs) were further identified in breast tumor and prostate tumor stromal, respectively (shown in **Supplementary File 3**)
Genes (22): MAZ, STAT6, PAX5, STAT1, NF1, HES1, TP53, FOXD3, PPARA, HSF2, REPIN1, LHX3, SRY, PLXNA2, MEF2A, HIC1, GFI1B, NANOG, PEBP1, GATA1, WT1, ZNF628

Column: oncotarget-06-8687-s003.xls-breast_down-regulated-00230_Purine_metabolism_29
Caption: (TFs) were further identified in breast tumor and prostate tumor stromal, respectively (shown in **Supplementary File 3**)
Genes (17): CRX, POU3F2, TNFRSF25, ETS1, TCF12, CREB1, ETV4, ETS2, TRIM63, USF2, MEIS1, TAL1, PAX2, PDX1, MYC, STAT6, FOXJ2

Column: oncotarget-06-8687-s003.xls-breast_down-regulated-00240_Pyrimidine_metabolism_28
Caption: (TFs) were further identified in breast tumor and prostate tumor stromal, respectively (shown in **Supplementary File 3**)
Genes (16): VSX2, TBP, RFX1, FOXO4, NFE2L1, PAX2, STAT1, PPARG, HOXA7, ETV4, E2F1, MYOD1, ETS2, PLXNA2, MEF2A, ZNF628

Column: oncotarget-06-8687-s003.xls-breast_down-regulated-00260_Glycine_serine_and_threonine_metabolism_18
Caption: (TFs) were further identified in breast tumor and prostate tumor stromal, respectively (shown in **Supplementary File 3**)
Genes (13): CCDC6, LEF1, ATF4, REST, NFE2L1, NF1, STAT5B, SF1, RREB1, BACH1, TCF3, POU6F1, SPZ1

Column: oncotarget-06-8687-s003.xls-breast_down-regulated-00330_Arginine_and_proline_metabolism_34
Caption: (TFs) were further identified in breast tumor and prostate tumor stromal, respectively (shown in **Supplementary File 3**)
Genes (20): ETS2, HMX1, RREB1, ZNF628, YY1, HOXA7, E4F1, POU6F1, SMAD3, FOXO1, ELSPBP1, ZIC1, EN1, FOXP3, EGR3, NF1, MAF, TBP, TCF4, CCDC6

Column: oncotarget-06-8687-s003.xls-breast_down-regulated-00512_Mucin_type_O-Glycan_biosynthesis_28
Caption: (TFs) were further identified in breast tumor and prostate tumor stromal, respectively (shown in **Supplementary File 3**)
Genes (18): PPARA, EBF1, PBX1, SMAD3, NFE2, RFX1, FOXI1, POU3F2, NR1I2, PLXNA2, TCF4, LHX3, POU6F1, NFE2L1, TBP, EN1, REST, PAX2

Column: oncotarget-06-8687-s003.xls-breast_down-regulated-00520_Amino_sugar_and_nucleotide_sugar_metabolism_29; oncotarget-06-8687-s003.xls-prostate_down-regulated-00520_Amino_sugar_and_nucleotide_sugar_metabolism_29
Caption: (TFs) were further identified in breast tumor and prostate tumor stromal, respectively (shown in **Supplementary File 3**)
Genes (17): CCDC6, FOXI1, IRF7, GLI1, TBX5, TCF3, ATF3, FOXQ1, EGR3, TEF, NR1I2, MYB, SF1, SPZ1, RREB1, SREBF1, YY1

Column: oncotarget-06-8687-s003.xls-breast_down-regulated-00532_Glycosaminoglycan_biosynthesis_-_chondroitin_sulfate_23
Caption: (TFs) were further identified in breast tumor and prostate tumor stromal, respectively (shown in **Supplementary File 3**)
Genes (15): HNF4A, NR1I2, NFE2L1, CEBPA, HSF2, PEBP1, FOXP3, SPZ1, STAT5B, TAL1, AHR, GFI1B, MEF2A, CCDC6, FOXO3

Column: oncotarget-06-8687-s003.xls-breast_down-regulated-00534_Glycosaminoglycan_biosynthesis_-_heparan_sulfate_26
Caption: (TFs) were further identified in breast tumor and prostate tumor stromal, respectively (shown in **Supplementary File 3**)
Genes (15): IKZF1, SMAD4, FOXO4, ATF6, EGR3, TBP, POU5F1, PPARA, NFE2L1, HNF4A, STAT5A, LHX3, RFX1, CCDC6, ETV4

Column: oncotarget-06-8687-s003.xls-breast_down-regulated-00600_Sphingolipid_metabolism_24
Caption: (TFs) were further identified in breast tumor and prostate tumor stromal, respectively (shown in **Supplementary File 3**)
Genes (16): SPZ1, NFE2L1, GFI1B, SRF, TCF4, MSX1, TNFRSF25, E4F1, PAX8, RFX1, EGR4, MYOD1, TCF3, DDIT3, STAT1, FOXP3

Column: oncotarget-06-8687-s003.xls-breast_down-regulated-00601_Glycosphingolipid_biosynthesis_-_lacto_and_neolacto_series_26; oncotarget-06-8687-s003.xls-prostate_down-regulated-00601_Glycosphingolipid_biosynthesis_-_lacto_and_neolacto_series_26
Caption: (TFs) were further identified in breast tumor and prostate tumor stromal, respectively (shown in **Supplementary File 3**)
Genes (14): MYC, NF1, MAX, ZIC1, JUN, FOXI1, TCF4, CREB1, EGR4, STAT5A, FOXJ1, MYOD1, TEF, PAX4

Column: oncotarget-06-8687-s003.xls-breast_down-regulated-00740_Riboflavin_metabolism_23
Caption: (TFs) were further identified in breast tumor and prostate tumor stromal, respectively (shown in **Supplementary File 3**)
Genes (14): SMAD3, JUN, FOXL1, HSF1, FOXP3, EGR4, EGR2, PAX9, MYB, RFX1, ETV4, PAX3, MAX, LHX3

Column: oncotarget-06-8687-s003.xls-breast_down-regulated-00790_Folate_biosynthesis_34
Caption: (TFs) were further identified in breast tumor and prostate tumor stromal, respectively (shown in **Supplementary File 3**)
Genes (19): DDIT3, CEBPA, YY1, HES1, FOXC1, GFI1B, VDR, PLXNA2, SOAT1, MAZ, ZIC1, MEF2A, MAF, RUNX1, PBX1, ELSPBP1, NKX3-1, FOXA2, PAX9

Column: oncotarget-06-8687-s003.xls-breast_down-regulated-03020_RNA_polymerase_20
Caption: (TFs) were further identified in breast tumor and prostate tumor stromal, respectively (shown in **Supplementary File 3**)
Genes (12): FOXO1, EGR4, SP1, FOXQ1, MYC, NRF1, ATF1, ETV4, EN1, USF2, ATF3, SOX5

Column: oncotarget-06-8687-s003.xls-breast_down-regulated-03050_Proteasome_19
Caption: (TFs) were further identified in breast tumor and prostate tumor stromal, respectively (shown in **Supplementary File 3**)
Genes (13): MECOM, PBX1, RFX1, TBX5, IRF7, YY1, ZNF350, IRF1, ETV4, ELK1, IRF2, NKX2-1, GC

Column: oncotarget-06-8687-s003.xls-breast_down-regulated-03060_Protein_export_25
Caption: (TFs) were further identified in breast tumor and prostate tumor stromal, respectively (shown in **Supplementary File 3**)
Genes (15): EGR2, CEBPB, PBX1, FOXF2, ZBTB16, HLF, HSF2, PAX3, ATF6, ARID5B, REPIN1, NFE2, STAT1, POU5F1, PPARG

Column: oncotarget-06-8687-s003.xls-breast_down-regulated-03440_Homologous_recombination_22
Caption: (TFs) were further identified in breast tumor and prostate tumor stromal, respectively (shown in **Supplementary File 3**)
Genes (12): TAL1, RFX1, FOXF2, STAT6, CDX2, ZIC1, EGR3, SRY, FOXP3, NKX2-1, TCF4, POU3F2

Column: oncotarget-06-8687-s003.xls-breast_down-regulated-04110_Cell_cycle_32
Caption: (TFs) were further identified in breast tumor and prostate tumor stromal, respectively (shown in **Supplementary File 3**)
Genes (17): TAL1, RFX1, FOXM1, PLXNA2, TLX2, PAX6, MYOD1, POU1F1, PPARG, SREBF1, HMGA1, PPARA, IL6, FOXI1, AR, YY1, WT1

Column: oncotarget-06-8687-s003.xls-breast_down-regulated-04115_p53_signaling_pathway_34
Caption: (TFs) were further identified in breast tumor and prostate tumor stromal, respectively (shown in **Supplementary File 3**)
Genes (19): PAX8, SOX5, GATA1, PBX1, FOXO3, SP1, NF1, TTF1, AIRE, DDIT3, STAT6, PEBP1, POU5F1, FOXD1, USF2, STAT3, PLXNA2, PAX5, JUN

Column: oncotarget-06-8687-s003.xls-breast_down-regulated-04141_Protein_processing_in_endoplasmic_reticulum_29
Caption: (TFs) were further identified in breast tumor and prostate tumor stromal, respectively (shown in **Supplementary File 3**)
Genes (20): PAX5, HSF1, SOAT1, HNF4A, HOXA4, TAL1, IRF7, VSX2, ELF2, PAX2, ZIC3, IKZF1, XBP1, EN1, NKX3-1, FOXA2, NR1I2, ARID5B, CREB1, SRY

Column: oncotarget-06-8687-s003.xls-breast_down-regulated-04142_Lysosome_31
Caption: (TFs) were further identified in breast tumor and prostate tumor stromal, respectively (shown in **Supplementary File 3**)
Genes (18): POU1F1, USF2, PAX2, YY1, ELF2, REST, GFI1, MYOD1, PPARG, SOAT1, SREBF1, NF1, HNF4A, GATA2, MYB, HOXA3, FOXO3, HIF1A

Column: oncotarget-06-8687-s003.xls-breast_down-regulated-04144_Endocytosis_30
Caption: (TFs) were further identified in breast tumor and prostate tumor stromal, respectively (shown in **Supplementary File 3**)
Genes (16): TAL1, EGR4, HES1, STAT5B, FOXA2, STAT6, STAT3, HSF1, ELK1, FOXO1, SRY, GATA3, ETS1, ZIC3, NANOG, SRF

Column: oncotarget-06-8687-s003.xls-breast_down-regulated-04145_Phagosome_29
Caption: (TFs) were further identified in breast tumor and prostate tumor stromal, respectively (shown in **Supplementary File 3**)
Genes (20): HIC1, SOAT1, STAT5A, PLXNA2, ELF1, RFX1, NFE2, PPARG, HNF4A, MSX1, CCDC6, PAX6, STAT3, MAF, STAT4, TRIM63, PEBP1, STAT6, ETS2, AR

Column: oncotarget-06-8687-s003.xls-breast_down-regulated-04146_Peroxisome_29
Caption: (TFs) were further identified in breast tumor and prostate tumor stromal, respectively (shown in **Supplementary File 3**)
Genes (17): SP1, HLF, PEBP1, EN1, FOXA2, STAT1, STAT4, GC, PAX9, FOXO3, GATA2, CEBPA, POU1F1, E4F1, ELK1, NKX3-1, EGR3

Column: oncotarget-06-8687-s003.xls-breast_down-regulated-04514_Cell_adhesion_molecules_CAMs_43
Caption: (TFs) were further identified in breast tumor and prostate tumor stromal, respectively (shown in **Supplementary File 3**)
Genes (23): PATZ1, FOXD3, PAX3, TBP, POU3F2, TAL1, SREBF1, BACH2, PAX2, SRY, NKX3-1, TRIM63, POU1F1, PLXNA2, TBX5, STAT6, ZIC3, GATA6, NANOG, VDR, ZIC1, PBX1, SPZ1

Column: oncotarget-06-8687-s003.xls-breast_down-regulated-05010_Alzheimer_s_disease_24
Caption: (TFs) were further identified in breast tumor and prostate tumor stromal, respectively (shown in **Supplementary File 3**)
Genes (16): CREB1, PPARG, STAT1, SOX5, YY1, POU1F1, TP53, ESRRA, NF1, STAT3, SREBF1, CEBPA, ZNF219, ZNF143, SP3, RBPJ

Column: oncotarget-06-8687-s003.xls-breast_down-regulated-05012_Parkinson_s_disease_27; oncotarget-06-8687-s003.xls-prostate_up-regulated-05012_Parkinson_s_disease_27
Caption: (TFs) were further identified in breast tumor and prostate tumor stromal, respectively (shown in **Supplementary File 3**)
Genes (17): EGR3, NFIL3, STAT1, FOXJ1, FOXD3, SF1, JUN, YY1, SOX5, MYB, ESRRA, NRF1, CREB1, TTF1, VSX2, HSF2, ZBTB14

Column: oncotarget-06-8687-s003.xls-breast_down-regulated-05014_Amyotrophic_lateral_sclerosis_ALS_28
Caption: (TFs) were further identified in breast tumor and prostate tumor stromal, respectively (shown in **Supplementary File 3**)
Genes (22): TTF1, STAT6, MAX, ZNF143, XBP1, ETS2, EN1, PEBP1, POU3F2, USF2, SOX5, TRIM63, FOXA2, ESRRA, ZBTB16, HMX1, POU1F1, ONECUT1, HIF1A, SF1, STAT1, NFE2L1

Column: oncotarget-06-8687-s003.xls-breast_down-regulated-05016_Huntington_s_disease_25
Caption: (TFs) were further identified in breast tumor and prostate tumor stromal, respectively (shown in **Supplementary File 3**)
Genes (17): HSF1, IKZF1, CEBPA, ZNF143, NKX3-1, YY1, PAX3, RFX1, TCF4, NRF1, GATA4, PATZ1, MYOD1, NF1, EGR3, CREB1, ZIC3

Column: oncotarget-06-8687-s003.xls-breast_down-regulated-05130_Pathogenic_Escherichia_coli_infection_24
Caption: (TFs) were further identified in breast tumor and prostate tumor stromal, respectively (shown in **Supplementary File 3**)
Genes (14): CCDC6, ETS2, TAL1, ZIC1, FOXP3, USP7, ETS1, EN1, PITX2, POU1F1, SRY, GATA3, SF1, EGR4

Column: oncotarget-06-8687-s003.xls-breast_down-regulated-05131_Shigellosis_32
Caption: (TFs) were further identified in breast tumor and prostate tumor stromal, respectively (shown in **Supplementary File 3**)
Genes (19): POU3F2, POU5F1, RBPJ, EN1, ZIC2, TCF12, CEBPZ, FOXO1, PEBP1, NFE2, TCF3, NFE2L1, HMX1, FOXL1, ETS2, FOXJ1, SMAD3, STAT4, FOXD3

Column: oncotarget-06-8687-s003.xls-breast_down-regulated-05140_Leishmaniasis_20
Caption: (TFs) were further identified in breast tumor and prostate tumor stromal, respectively (shown in **Supplementary File 3**)
Genes (11): JUN, ETS1, BACH1, ELF1, NFE2, IKZF1, PEBP1, CCDC6, DR1, ETS2, CREB1

Column: oncotarget-06-8687-s003.xls-breast_down-regulated-05323_Rheumatoid_arthritis_26
Caption: (TFs) were further identified in breast tumor and prostate tumor stromal, respectively (shown in **Supplementary File 3**)
Genes (14): ETS2, BACH2, PAX1, HMX1, STAT6, STAT4, RBPJ, FOXI1, ZNF219, HOXA3, PEBP1, STAT1, CREB1, NANOG

Column: oncotarget-06-8687-s003.xls-breast_down-regulated-05412_Arrhythmogenic_right_ventricular_cardiomyopathy_ARVC_42
Caption: (TFs) were further identified in breast tumor and prostate tumor stromal, respectively (shown in **Supplementary File 3**)
Genes (23): PBX1, VDR, TTF1, STAT6, ZNF219, TNFRSF25, PAX5, NR6A1, MSX1, SMAD3, SRF, POU5F1, BACH2, SPZ1, SRY, PATZ1, IRF7, ALX4, ZIC3, STAT3, PLXNA2, POU6F1, POU1F1

Column: oncotarget-06-8687-s003.xls-prostate_up-regulated-00020_Citrate_cycle_TCA_cycle_27
Caption: (TFs) were further identified in breast tumor and prostate tumor stromal, respectively (shown in **Supplementary File 3**)
Genes (15): TCF4, TAL1, FOXO3, ETS2, REPIN1, RUNX1, SMAD4, PAX1, MAX, TBP, ALX4, POU3F2, ESRRA, MYOD1, POU1F1

Column: oncotarget-06-8687-s003.xls-prostate_up-regulated-00310_Lysine_degradation_30
Caption: (TFs) were further identified in breast tumor and prostate tumor stromal, respectively (shown in **Supplementary File 3**)
Genes (17): TNFRSF25, TBP, POU1F1, PAX6, PAX2, FOXD1, MAX, TAL1, TLX2, PLXNA2, HOXA4, CCDC6, TEF, PEBP1, CEBPA, WT1, NKX3-1

Column: oncotarget-06-8687-s003.xls-prostate_up-regulated-00340_Histidine_metabolism_22
Caption: (TFs) were further identified in breast tumor and prostate tumor stromal, respectively (shown in **Supplementary File 3**)
Genes (14): TAL1, PPARA, STAT5B, TBX5, HIF1A, STAT1, IRF7, PAX6, MYOD1, MYC, STAT5A, VSX2, GFI1B, FOXO1

Column: oncotarget-06-8687-s003.xls-prostate_up-regulated-00563_Glycosylphosphatidylinositol_GPI_-anchor_biosynthesis_16
Caption: (TFs) were further identified in breast tumor and prostate tumor stromal, respectively (shown in **Supplementary File 3**)
Genes (12): EGR1, EGR4, STAT1, IRF2, MEF2A, PDX1, MAF, TEAD2, SMAD3, ELK1, ZBTB14, GZF1

Column: oncotarget-06-8687-s003.xls-prostate_up-regulated-00620_Pyruvate_metabolism_17
Caption: (TFs) were further identified in breast tumor and prostate tumor stromal, respectively (shown in **Supplementary File 3**)
Genes (11): HOXA7, HSF2, MECOM, RUNX1, XBP1, REPIN1, FOXO1, PAX1, NANOG, MAX, TCF4

Column: oncotarget-06-8687-s003.xls-prostate_up-regulated-00640_Propanoate_metabolism_15
Caption: (TFs) were further identified in breast tumor and prostate tumor stromal, respectively (shown in **Supplementary File 3**)
Genes (9): PAX9, TCF4, NFE2, AIRE, MAX, AR, HNF4A, STAT4, POU6F1

Column: oncotarget-06-8687-s003.xls-prostate_up-regulated-00970_Aminoacyl-tRNA_biosynthesis_23
Caption: (TFs) were further identified in breast tumor and prostate tumor stromal, respectively (shown in **Supplementary File 3**)
Genes (13): CEBPA, FOXP3, GFI1B, CDC5L, PEBP1, SF1, AIRE, FOXD3, PAX6, TAL1, TCF3, PATZ1, HMX1

Column: oncotarget-06-8687-s003.xls-prostate_up-regulated-03013_RNA_transport_31
Caption: (TFs) were further identified in breast tumor and prostate tumor stromal, respectively (shown in **Supplementary File 3**)
Genes (21): STAT1, STAT5A, IL6, MYB, CCDC6, RFX1, STAT6, NRF1, HNF4A, HIF1A, SPZ1, SOX5, CREB1, TAL1, YY1, ETV4, ZNF143, NFIL3, VDR, TCF4, ZBTB16

Column: oncotarget-06-8687-s003.xls-prostate_up-regulated-03020_RNA_polymerase_13
Caption: (TFs) were further identified in breast tumor and prostate tumor stromal, respectively (shown in **Supplementary File 3**)
Genes (8): HIC1, ETV4, SP1, SOX5, NRF1, ATF1, FOXP3, FOXO1

Column: oncotarget-06-8687-s003.xls-prostate_up-regulated-03040_Spliceosome_30
Caption: (TFs) were further identified in breast tumor and prostate tumor stromal, respectively (shown in **Supplementary File 3**)
Genes (17): NANOG, RBPJ, ELK1, E2F1, MZF1, TEF, USP7, STAT6, ZIC3, HMX1, FOXF2, YY1, GATA4, MYOD1, CCDC6, HIC1, RFX1

Column: oncotarget-06-8687-s003.xls-prostate_up-regulated-04110_Cell_cycle_33
Caption: (TFs) were further identified in breast tumor and prostate tumor stromal, respectively (shown in **Supplementary File 3**)
Genes (18): STAT3, RFX1, MYOD1, SREBF1, TLX2, AR, YY1, RBPJ, WT1, IL6, PAX6, PLXNA2, MYC, E2F1, HIF1A, CREB1, ZIC2, TAL1

Column: oncotarget-06-8687-s003.xls-prostate_up-regulated-04664_Fc_epsilon_RI_signaling_pathway_38
Caption: (TFs) were further identified in breast tumor and prostate tumor stromal, respectively (shown in **Supplementary File 3**)
Genes (23): SMAD4, SOAT1, DR1, MYB, FOXL1, MSX1, SMAD3, POU5F1, POU3F2, FOXD1, PAX8, PAX4, STAT6, EGR2, POU1F1, MEF2A, FOXD3, MEIS1, ATF6, NKX2-1, TAL1, MAZ, STAT1

Column: oncotarget-06-8687-s003.xls-prostate_up-regulated-04930_Type_II_diabetes_mellitus_26
Caption: (TFs) were further identified in breast tumor and prostate tumor stromal, respectively (shown in **Supplementary File 3**)
Genes (16): FOXJ1, DR1, ZNF350, SMAD4, POU6F1, DDIT3, SRF, ATF1, FOXA2, STAT1, SP1, CEBPZ, VDR, ELF2, FOXL1, GLI1

Column: oncotarget-06-8687-s003.xls-prostate_up-regulated-05210_Colorectal_cancer_30
Caption: (TFs) were further identified in breast tumor and prostate tumor stromal, respectively (shown in **Supplementary File 3**)
Genes (16): FOXD3, FOXO3, TTF1, NR6A1, PITX2, HSF2, CEBPZ, RBPJ, PPARG, FOXQ1, MSX1, STAT6, ZIC1, NFE2, FOXO4, SP3

Column: oncotarget-06-8687-s003.xls-prostate_up-regulated-05212_Pancreatic_cancer_38
Caption: (TFs) were further identified in breast tumor and prostate tumor stromal, respectively (shown in **Supplementary File 3**)
Genes (25): HES1, MSX1, FOXL1, RBPJ, GFI1B, STAT3, AR, TAL1, STAT5B, PITX2, USF2, GZF1, NFE2, FOXD1, SP3, TRIM63, AIRE, GLI1, HOXA7, PAX5, SP1, STAT1, MAX, VDR, XBP1

Column: oncotarget-06-8687-s003.xls-prostate_up-regulated-05223_Non-small_cell_lung_cancer_29
Caption: (TFs) were further identified in breast tumor and prostate tumor stromal, respectively (shown in **Supplementary File 3**)
Genes (17): GTF3A, BPTF, SMAD3, PAX8, IRF2, ZBTB6, DDIT3, NKX2-1, TTF1, E2F1, POU3F2, MEIS1, HSF2, FOXO4, SP1, SP3, RUNX1

Column: oncotarget-06-8687-s003.xls-prostate_up-regulated-05410_Hypertrophic_cardiomyopathy_HCM_34
Caption: (TFs) were further identified in breast tumor and prostate tumor stromal, respectively (shown in **Supplementary File 3**)
Genes (21): SRF, PBX1, TP53, ZNF219, STAT4, MYOD1, STAT3, USP7, CDX2, CCDC6, ZIC3, EGR2, EGR1, MEF2A, PAX5, REPIN1, SPZ1, NR1H4, SP3, PAX6, BACH2

Column: oncotarget-06-8687-s003.xls-prostate_down-regulated-00500_Starch_and_sucrose_metabolism_26
Caption: (TFs) were further identified in breast tumor and prostate tumor stromal, respectively (shown in **Supplementary File 3**)
Genes (14): RFX1, PEBP1, MYOD1, NR1H4, ATF6, CCDC6, SRF, ZNF384, PLXNA2, ZIC3, ALX4, SF1, NFE2L1, YY1

Column: oncotarget-06-8687-s003.xls-prostate_down-regulated-00512_Mucin_type_O-Glycan_biosynthesis_33
Caption: (TFs) were further identified in breast tumor and prostate tumor stromal, respectively (shown in **Supplementary File 3**)
Genes (18): PAX3, SRY, PBX1, PAX2, VDR, HOXA3, KLF12, SPZ1, ETS1, POU3F2, ZIC3, SREBF1, NKX3-1, STAT6, PATZ1, POU1F1, TBP, TBX5

Column: oncotarget-06-8687-s003.xls-prostate_down-regulated-00740_Riboflavin_metabolism_30
Caption: (TFs) were further identified in breast tumor and prostate tumor stromal, respectively (shown in **Supplementary File 3**)
Genes (16): AIRE, ZNF143, PAX9, SOX5, RFX1, JUN, EGR4, EGR2, ETV4, HES1, POU3F2, LHX3, FOXP3, HSF1, ELSPBP1, CEBPZ

Column: oncotarget-06-8687-s003.xls-prostate_down-regulated-04962_Vasopressin-regulated_water_reabsorption_23
Caption: (TFs) were further identified in breast tumor and prostate tumor stromal, respectively (shown in **Supplementary File 3**)
Genes (13): STAT6, PAX5, HOXA4, STAT5B, FOXO1, SOX5, WT1, FOXI1, ETV4, TLX2, ARNT, IL6, EGR3

Column: oncotarget-06-8687-s003.xls-prostate_down-regulated-04974_Protein_digestion_and_absorption_24
Caption: (TFs) were further identified in breast tumor and prostate tumor stromal, respectively (shown in **Supplementary File 3**)
Genes (15): PPARG, TP53, TCF4, TBX5, GATA6, NFE2L1, REST, STAT6, TCF12, STAT1, YY1, PLXNA2, NF1, GATA2, CCDC6
